Gene lists read by software from the paper's tables and supplementary files (Rummagene). Names were converted to human gene symbols, whatever the organism studied; row order is not kept.

Genes (6): TPTE2 NRIP1 NOD1 XRCC6 IRAK3 ACTN4
Column: 44386_2025_32_MOESM1_ESM.pdf-1-MYH9

Genes (6): GLRA1 GNA11 NKX2-6 DYRK3 PRMT5 KCNH2
Column: 44386_2025_32_MOESM1_ESM.pdf-2-TIPARP

Genes (5): KAT6A DMRT2 UBE2B CCND3 PQBP1
Column: 44386_2025_32_MOESM1_ESM.pdf-3-AGTR1

Genes (5): PUM2 TBCD GM2A CXCR6 USP9Y
Column: 44386_2025_32_MOESM1_ESM.pdf-5-NLRP2

Genes (5): ABCG4 KALRN ASCL3 DUSP2 ALKBH7
Column: 44386_2025_32_MOESM1_ESM.pdf-6-FADS1

Genes (6): RANBP9 PFKFB4 CEMIP2 NUDT12 NCOA7 YTHDF3
Column: 44386_2025_32_MOESM1_ESM.pdf-9-TRIM17

Genes (5): CCL28 SYT10 HHLA2 MUC6 ZNF48
Column: 44386_2025_32_MOESM1_ESM.pdf-10-GNB4

Genes (7): DDX39A ZNF688 ZNF614 NSUN5 ASTN2 BIK STXBP2
Column: 44386_2025_32_MOESM1_ESM.pdf-11-OR10J1

Genes (17): ZNF197 ZNF729 ZNF721 ZNF615 ZNF574 ZNF226 ZNF808 ZNF493 ZNF585B ZNF814 ZNF585A ZNF780B ZNF782 ZNF717 ZNF770 ZNF836 ZNF484
Column: 44386_2025_32_MOESM1_ESM.pdf-12-ZNF112

Genes (8): PRAMEF8 PRAMEF7 PRAMEF4 PRAMEF9 PRAMEF33 PRAMEF27 PRAMEF5 PRAMEF25
Column: 44386_2025_32_MOESM1_ESM.pdf-13-PRAMEF22

Genes (7): TAF11L3 TAF11L7 TAF11L12 TAF11L4 TAF11L9 TAF11L13 TAF11L14
Column: 44386_2025_32_MOESM1_ESM.pdf-14-TAF11L11

Genes (5): REPS1 LDOC1 KLK13 DAPP1 TCEA1
Column: 44386_2025_32_MOESM1_ESM.pdf-15-NOSIP

Genes (9): ZNF682 ZNF492 ZNF66 ZNF680 ZNF626 ZNF676 ZNF519 ZNF678 ZNF562
Column: 44386_2025_32_MOESM1_ESM.pdf-16-ZNF284

Genes (27): DNLZ SMTNL2 GSTT2B SLC75A1 DSC1 PDLIM2 PDP1 RABL2B ZNF865 RGS17 ZSCAN2 ZNF382 AJM1 ZNF500 SH3BP5 TRIM69 ZNF783 MUC5B RPS10 OSBP2 ZNF662 PSMC3IP RPL9 IFITM5 ZNF671 TP53TG5 EEF1B2
Column: 44386_2025_32_MOESM1_ESM.pdf-17-ZNF362

Genes (9): ZNF433 ZNF563 ZNF441 ZNF57 ZNF627 ZNF791 ZNF696 ZNF329 ZNF625
Column: 44386_2025_32_MOESM1_ESM.pdf-19-ZNF101

Genes (12): SCAPER ZNF510 LRTM1 ZNF799 ZNF70 ZNF823 ZNF878 ZNF700 ZNF709 SPTSSA ZNF517 PSMG2
Column: 44386_2025_32_MOESM1_ESM.pdf-20-ZNF442

Genes (40): TTC19 SLC41A3 AMD1 KRTAP10-7 BORCS8 SORCS1 MZT1 TIGD1 SVOP ZNF800 MPHOSPH9 OXER1 SERPINB11 CYP20A1 SLC6A16 KRTAP10-8 ZNF200 RTL10 TIGD4 ADAT2 TEDC1 HOATZ DEFB115 DEFB112 TIGD3 LYG2 PMM1 ZNF532 SPINDOC NANS ADGRA3 KRTAP12-3 TIGD7 KRTAP10-5 SLC66A1 DNAI4 PIPOX MRPL19 DEFB108B DDA1
Column: 44386_2025_32_MOESM1_ESM.pdf-23-ZNF469

Genes (6): GOLGA8M GOLGA8N GOLGA8J GOLGA8Q GOLGA8K GOLGA8R
Column: 44386_2025_32_MOESM1_ESM.pdf-24-GOLGA8H

Genes (16): TAAR9 ARRDC5 TAS2R8 OR7D4 OR6B1 TAS2R41 TAS2R10 CD300E OR7A17 OR5K2 NEMP2 TAS2R5 OR7C2 GMPPB OR6C1 TAS2R19
Column: 44386_2025_32_MOESM1_ESM.pdf-25-OR5H1

Genes (9): OR56A5 TTC29 OTOS IQCF3 OR56A1 DRC5 OR13F1 OR56A4 GPRIN3
Column: 44386_2025_32_MOESM1_ESM.pdf-26-IQCF2

Genes (29): IQUB PDPR LRRC3C CLIP2 OR2L5 TTC23 NT5DC4 OR2L3 BCKDHA STAP2 SURF1 CLYBL OTUD6B LINGO3 NT5DC1 MRPL52 SLC22A31 OR2L8 VAT1L MXRA7 ASB18 ASB14 HS3ST1 TTLL2 SARDH LINGO4 ASB17 WSB2 NT5DC2
Column: 44386_2025_32_MOESM1_ESM.pdf-27-OR2L2

Genes (31): KRTAP21-2 KRTAP13-4 KRTAP15-1 KRTAP19-3 EFCAB6 KRTAP19-1 KRTAP23-1 THSD7B KRTAP4-8 TMEM132E XKR7 XKR9 KRTAP19-5 IFRD2 KRTAP6-1 KRTAP19-6 KRTAP26-1 GCNA KRTAP17-1 XKR6 XKR5 KRTAP13-3 KRTAP13-2 KRTAP19-7 RPP40 KRTAP19-4 KRTAP11-1 KRTAP4-9 KRTAP8-1 KRTAP19-2 KRTAP4-3
Column: 44386_2025_32_MOESM1_ESM.pdf-29-XKR4

Genes (33): OR2A7 OR1L6 OR1J2 OR2AE1 OR1J4 OR1S1 OR1L8 OR1C1 OR1A2 OR1Q1 OR2A1 OR1B1 OR2AP1 OR1I1 OR1E1 OR1K1 OR1L1 OR2A5 OR2AG2 OR2A14 OR1M1 OR2A2 OR2B11 OR2A42 OR1N1 OR2A25 OR2A12 OR2AK2 OR2AJ1 OR1J1 OR1S2 OR1D5 OR1L4
Column: 44386_2025_32_MOESM1_ESM.pdf-31-OR1A1

Genes (35): OR2H1 OR2D2 OR2S2 OR2T10 OR2T29 OR2T1 OR2T12 OR2G2 OR2V2 OR2T8 OR2T11 OR2T7 OR2M7 OR2K2 OR2T3 OR2M2 OR2J1 OR2M5 OR2T5 OR2D3 OR2G3 OR2T33 OR2J2 OR2T6 OR2T35 OR2M3 OR2F2 OR2T2 OR2M4 OR2V1 OR2T34 OR2T27 OR2J3 OR2I1 OR2T4
Column: 44386_2025_32_MOESM1_ESM.pdf-32-OR2C3

Genes (28): OR4C6 OR4C12 OR4D9 OR4F17 OR4F5 OR4C3 OR4K13 OR4D5 OR4C16 OR4C15 OR4K17 OR4D11 OR4F15 OR4C13 OR4F21 OR4D1 OR4E1 OR4E2 OR4C46 OR4K1 OR4C5 OR4C45 OR4F6 OR4K14 OR4D2 OR4D10 OR4K15 OR4D6
Column: 44386_2025_32_MOESM1_ESM.pdf-33-OR4C11

Genes (40): OR51B6 OR52E2 OR52E1 OR4S2 OR52E6 OR52E4 OR52E8 OR52D1 OR4P4 OR4X2 OR51A4 OR51M1 OR51L1 OR51T1 OR51B2 OR51B5 OR4N5 OR51I1 OR52E5 OR52B2 OR51I2 OR51F2 OR52B6 OR4Q3 OR51A2 OR4S1 OR51D1 OR51V1 OR51F1 OR51G2 OR52A5 OR51A7 OR51G1 OR51B4 OR4Q2 OR4X1 OR51S1 OR51Q1 OR52H1 OR51C1
Column: 44386_2025_32_MOESM1_ESM.pdf-34-OR4N4

Genes (6): OR8D1 OR8D2 OR8B4 OR8B3 OR8D4 OR8B8
Column: 44386_2025_32_MOESM1_ESM.pdf-35-OR8B2

Genes (27): OXGR1 OR8H2 OR8J3 OR9K2 OR8I2 OR8K3 OR8U9 OR9G1 OR9A2 TAAR1 OR9G9 OR8S1 OR9Q2 OR8U8 OR8K1 OR8H3 OR8U3 TAAR8 OR8K5 TAAR6 OR9A4 OR8U1 OR9Q1 TAAR2 OR8J1 OR9G4 OR9I1
Column: 44386_2025_32_MOESM1_ESM.pdf-37-OR8H1

Genes (15): TAS2R20 TAS2R46 TAS2R50 TAS2R38 TAS2R42 TAS2R60 TAS2R14 TAS2R39 TAS2R3 TAS2R31 TAS2R4 TAS2R30 TAS2R45 TAS2R43 TAS2R40
Column: 44386_2025_32_MOESM1_ESM.pdf-38-TAS2R13

Genes (22): ITPRID1 FAM120C TRA MRPL35 BEND4 MRPL33 NUDT8 DNAI7 UBFD1 HNRNPCL4 CFAP206 PAQR4 MRPL30 ZYG11B ADGRF3 TRB MRPL55 MRPS22 MRPL34 CFAP90 HNRNPCL3 MRPS10
Column: 44386_2025_32_MOESM1_ESM.pdf-40-ADGRF2

Genes (23): DSEL B3GNT4 B3GALT9 ST6GALNAC5 ZSWIM4 PGAP4 UST ZSWIM6 ST6GALNAC1 ST8SIA6 WDSUB1 DEFB136 ZFAND4 B3GNT9 ST6GAL2 CCDC154 HS6ST2 B3GALT4 HS3ST3A1 B3GALT2 GCNT7 SYT16 HS3ST6
Column: 44386_2025_32_MOESM1_ESM.pdf-41-B3GALT1

Genes (9): NPIPB8 NPIPA9 NPIPA3 NPIPA5 NPIPA8 NPIPB6 NPIPB2 NPIPA2 NPIPB9
Column: 44386_2025_32_MOESM1_ESM.pdf-42-INTS14

Genes (9): C1orf54 BAGE4 NICOL1 BAGE5 S1PR3 BAGE3 C2orf66 FREY1 C15orf61
Column: 44386_2025_32_MOESM1_ESM.pdf-43-BAGE2

Genes (14): KRTAP4-1 KRTAP5-10 KRTAP9-9 KRTAP2-1 KRTAP1-4 KRTAP4-6 KRTAP29-1 KRTAP10-3 KRTAP2-2 KRTAP16-1 KRTAP9-7 KRTAP9-1 KRTAP5-5 KRTAP9-6
Column: 44386_2025_32_MOESM1_ESM.pdf-44-KRTAP10-2

Genes (38): C20orf173 FIRRM CIMIP5 C20orf202 C22orf39 C2orf76 C19orf44 C1orf94 C4orf33 HDIP1 C1orf21 CATSPERT PRR23E C1orf74 C6orf141 C1orf105 C6orf47 SPMIP2 C2orf68 C5orf24 CFAP141 C8orf33 HAPSTR1 PGBDF C4orf17 CLMB C5orf22 C9orf152 C19orf25 C7orf25 PEX39 C8orf48 C3orf62 C8orf74 CIMIP1 PIERCE2 C1orf216 C19orf73
Column: 44386_2025_32_MOESM1_ESM.pdf-45-C12orf60

Genes (18): KRCC1 LCE3E LCE2A KLHL26 LRRC36 LRRC73 LELP1 LRCH2 KRTAP4-12 KLHL29 KLHL32 LCE1C LRRC20 LCA5L KLHL38 LCE2D KLHL35 LMNTD2
Column: 44386_2025_32_MOESM1_ESM.pdf-46-KLHL23

Genes (21): POTEB3 PCED1B PRR20E PAGE3 PRR35 PROSER3 PRR15 PRR23D1 PRR30 PRPF39 PAGE2 PIGBOS1 PNMA6A PRR19 PAGE5 PLEKHA6 PCED1A PROSER2 PRR32 PRR23B PRR20C
Column: 44386_2025_32_MOESM1_ESM.pdf-47-PAGE1

Genes (9): SPRYD7 TEX13B SAXO5 TENT5D TEX47 TENT5B SPATS1 TEX48 SPMIP10
Column: 44386_2025_32_MOESM1_ESM.pdf-48-SPATA8

Genes (37): C10orf105 C1orf185 KCTD18 EXOC3L4 B4GALNT4 DHRS12 SRRM3 C17orf78 SLC25A35 C5orf15 C2orf92 C14orf132 C17orf113 C3orf18 ANKAR ARMH4 KIAA1210 UQCC4 SLC25A53 R3HCC1 C1GALT1C1L GIN1 ASPHD1 C1orf159 SLC25A34 C1orf162 RPUSD2 ANKRD46 SLC25A39 C3orf80 HEATR4 SPATA3 TEX22 TTC14 BEAN1 SPESP1 ARMCX4
Column: 44386_2025_32_MOESM1_ESM.pdf-49-SLC25A28

Genes (12): HRCT1 FAM237A HS6ST3 FNDC10 IGSF23 FMR1NB INAFM1 INAFM2 ITPRIPL2 GXYLT2 GXYLT1 IZUMO2
Column: 44386_2025_32_MOESM1_ESM.pdf-50-FAM205C

Genes (36): MINAR2 LRRC37A MS4A5 SLC35G4 PRRT4 NKPD1 PPP1R3A LRRC66 MS4A15 PRRT3 LRIT2 RGSL1 SLC35F3 SDR42E1 MS4A18 RPRML SHISAL2B MS4A4E LRRC37B REELD1 LRRC37A3 MS4A10 MANSC4 SLC35G3 LYSMD4 RTL1 LRRC37A2 PCNX3 SLC35G6 LRRN4CL PCNX1 LASP1NB METTL25B MUC22 SLC35F5 PTTG1IP2
Column: 44386_2025_32_MOESM1_ESM.pdf-51-LINC00052

Genes (38): TMEM272 TMEM213 TMEM212 TMEM232 TMEM244 TMEM200B TMEM215 CATSPERQ TMEM238 TMEM26 TMEM169 TMEM253 TMEM273 TMEM196 TMEM209 TMEM270 LYSET TMEM179 TMEM191C TMEM238L TMEM271 TMEM260 TMEM184C TMEM200C TMEM181 TMEM221 TMEM191B TMEM217 TMEM225 TMEM210 TMEM275 TMEM185B TMEM269 TMEM229A TMEM184B TMEM265 TMEM263 TMEM255A
Column: 44386_2025_32_MOESM1_ESM.pdf-52-TMEM164

Paper: PMC12885947
